Source: Rummagene, which extracts columns of genes from supplementary tables. Genes are given as human symbols even where the study used another organism, and not in the table's order.

Genes (38): ABCA2 ADRA2A AKAP5 APBA1 AUH CASP6 CCDC6 CEBPZ CKS2 CNN3 DLG3 DRP2 DST ECPAS FBLN1 GABPA GALNT1 GDI1 GLRA2 GOLGA1 GPC5 KCNJ3 LIG4 MAP3K10 NUBP1 OCA2 PDE1C PHF3 PPP3CA RABIF RPS3 SEMA4D STK25 TAF4B TRPV6 USP14 YES1 ZNF516
Column: 41598_2017_12087_MOESM2_ESM.xls-Gain_and_Loss_genes-Gain_and_Loss_genes_in_DLGG_vs_NG
Caption: gained genes and 438 lost genes in the DLGG meta-analysis (Fig. 2c, Supplementary Table **S1**)  Supplementary Table S1

Genes (38): ARHGAP19 ATP6V1A COL9A3 CPD CRYAB GNL1 GRM7 HERPUD1 HMGN4 KCNA4 KCNC4 KCNMA1 KEAP1 KIAA0040 KL MAT2A MATN2 ME3 NR2C1 NUP93 PAFAH1B2 PDYN PGRMC1 PPID PRKCE PRP4K RBL1 RPL14 RPL24 SMARCD2 SNRPD3 SNTB2 SP1 SSR4 TP53I11 TPMT TRA2A TRIM25
Column: 41598_2017_12087_MOESM2_ESM.xls-Gain_and_Loss_genes-Unnamed_1
Caption: gained genes and 438 lost genes in the DLGG meta-analysis (Fig. 2c, Supplementary Table **S1**)  Supplementary Table S1

Genes (38): ABLIM1 ANXA6 ARG2 ASPA C5 CACNA1D CHD8 CIB1 COL4A2 CREB1 CRY1 DAZAP2 DHODH DRD2 EIF2S3 GLI2 IRF2 KCNA3 LRP2 MAP4K2 MCF2 NCSTN NEK9 PASK PGK1 PHKB PIGF PPARA PRKAB1 SFTPC SLC25A13 SRRM2 TBC1D5 TFAP2C THOC1 UVRAG XRCC5 ZNF184
Column: 41598_2017_12087_MOESM2_ESM.xls-Gain_and_Loss_genes-Unnamed_2
Caption: gained genes and 438 lost genes in the DLGG meta-analysis (Fig. 2c, Supplementary Table **S1**)  Supplementary Table S1

Genes (38): ADH5 AKAP1 ARHGDIA ATF7 CASP3 CKAP4 CLOCK DAP DDO DIO2 DLGAP1 DNAAF11 FADD GPR3 HIBCH MAP4K5 MELK MYOM2 PDGFB PLD1 PLXNB1 PMM1 PNMT PRKAR1A PTGS2 PTPN4 RAPGEF3 RB1CC1 RBM10 RFC4 RPN1 SLC31A2 SLC9A1 TAF15 TARBP1 UCN VRK2 ZNF160
Column: 41598_2017_12087_MOESM2_ESM.xls-Gain_and_Loss_genes-Unnamed_3
Caption: gained genes and 438 lost genes in the DLGG meta-analysis (Fig. 2c, Supplementary Table **S1**)  Supplementary Table S1

Genes (38): AHCY AKAP10 ARF4 ARNT CALML3 CAT CRKL CSNK2A2 CTNNA1 ELK4 FDX1 GCNT1 GCNT2 GRB2 HTR3A KCNJ1 KEL LRRC14 MAP3K8 MAX MPI MUC1 MYL7 NCOA2 NET1 PDXK PEX1 POU3F4 RANBP2 RARB RFC1 RHOB SLC1A3 SMARCA1 TGFA TIMP2 TMPO ZNF135
Column: 41598_2017_12087_MOESM2_ESM.xls-Gain_and_Loss_genes-Unnamed_4
Caption: gained genes and 438 lost genes in the DLGG meta-analysis (Fig. 2c, Supplementary Table **S1**)  Supplementary Table S1

Genes (37): ATF1 ATF4 BCAT1 CDKL5 CSNK1D DCHS1 DELE1 DLG1 DPT ETFA EVI2A FBLN2 FNTA FOXD1 GNB2 GOLGB1 GRK6 GYPC HSF4 KTN1 MLH1 MRPL23 MYLK NF1 PCYT1A PHLDA2 PITPNB PLXNA3 PRIM1 RBM25 RCOR1 RPL9 RREB1 SCP2 SLC33A1 SLK SNRPB2
Column: 41598_2017_12087_MOESM2_ESM.xls-Gain_and_Loss_genes-Unnamed_5
Caption: gained genes and 438 lost genes in the DLGG meta-analysis (Fig. 2c, Supplementary Table **S1**)  Supplementary Table S1

Genes (37): BLVRA CD9 CDH17 CKB CRK CTNNB1 CUL4B CYP1B1 DFFA EZH1 FOXM1 FZD9 HESX1 KRT5 MAP3K12 MEF2A MYH11 NDUFV2 NFE2L1 NFIC NOS3 NRAS PBX1 PIGC PLOD2 PSMA2 RFC2 SLC1A2 SMAD2 TRIO TRIP11 U2AF2 UBE2A UGCG USP10 VGLL1 ZNF7
Column: 41598_2017_12087_MOESM2_ESM.xls-Gain_and_Loss_genes-Unnamed_6
Caption: gained genes and 438 lost genes in the DLGG meta-analysis (Fig. 2c, Supplementary Table **S1**)  Supplementary Table S1

Genes (37): ARPC1A BCR BIRC2 BTD CDKN1C COPS5 DPP4 EED ERBB3 FGFR1 FLT3LG FOSL2 GALK1 IFIT5 IL12A ILK JUP MFAP1 MGAT2 MLC1 MPHOSPH9 MRPL19 NAT1 NCF4 NDST1 NFYA OSBP PLS1 POMC PPOX PRKAA1 RARA RGS16 TBP TLE4 TOP2B WASHC5
Column: 41598_2017_12087_MOESM2_ESM.xls-Gain_and_Loss_genes-Unnamed_7
Caption: gained genes and 438 lost genes in the DLGG meta-analysis (Fig. 2c, Supplementary Table **S1**)  Supplementary Table S1

Genes (37): AQP5 ATP2A3 CASP1 CD3G CENPF CREM ENPEP EXOSC7 FHIT GLUD1 GNL2 HMGN3 IL24 ITGB1 LAMC1 MAP3K4 MAPK8 MC1R MCC MR1 NEDD9 NTRK3 NUP98 PBXIP1 PDE6A PDGFRB PDGFRL PON3 PPP2R2A PPP2R5C RPL36AL SCARB2 SEMA3A SF3B3 SLC20A1 SP100 TAP2
Column: 41598_2017_12087_MOESM2_ESM.xls-Gain_and_Loss_genes-Unnamed_8
Caption: gained genes and 438 lost genes in the DLGG meta-analysis (Fig. 2c, Supplementary Table **S1**)  Supplementary Table S1

Genes (36): ACRV1 ACYP2 ADD1 BLTP2 BTG3 C8B CBX1 CEBPD COL17A1 COPA CRYAA CYP11A1 DMWD DNASE1L1 ERH FKBP2 FOSL1 HSPE1 IMPDH1 KIT MIF MUC5B NCBP1 NCF2 NDUFB7 NUP62 POLRMT PPM1F RARRES2 RFXAP SLPI SMPD1 STX16 TBXAS1 TGFBR3 TNFAIP3
Column: 41598_2017_12087_MOESM2_ESM.xls-Gain_and_Loss_genes-Unnamed_9
Caption: gained genes and 438 lost genes in the DLGG meta-analysis (Fig. 2c, Supplementary Table **S1**)  Supplementary Table S1

Genes (36): AAMP APOD ATF6 BDKRB1 CCN2 CDKL1 DLX4 ECH1 FLII FOS FXN GEM HNF4A IKBKE LY6D MAN2C1 MAP2K2 MPHOSPH6 NDST2 NR3C1 NTRK2 POLB POLD4 PRCC PSMA1 RHO RORA SCGB1A1 SREBF2 TFF1 TFRC TOP3B TUBGCP3 TYR USP9X ZNF592
Column: 41598_2017_12087_MOESM2_ESM.xls-Gain_and_Loss_genes-Unnamed_10
Caption: gained genes and 438 lost genes in the DLGG meta-analysis (Fig. 2c, Supplementary Table **S1**)  Supplementary Table S1

Genes (36): AK1 ALDH1B1 ATP6V1B1 ATXN1 BET1 BIRC3 BRCA2 CDK6 COL11A2 CPB2 CYBA DDOST DMD EIF4G3 FBN1 FYB1 GTF2E1 HRC KNG1 KPNA1 KYNU LGALS4 LST1 MARK3 MRPL3 PPIC RRAGB SECTM1 SLC4A1 SLCO1A2 SRF TGM3 TOMM20 TRIM32 TXNRD1 UQCRC1
Column: 41598_2017_12087_MOESM2_ESM.xls-Gain_and_Loss_genes-Unnamed_11
Caption: gained genes and 438 lost genes in the DLGG meta-analysis (Fig. 2c, Supplementary Table **S1**)  Supplementary Table S1

Genes (384): ABCD3 ABHD2 ABL1 ADK AGT AHNAK AKAP1 AKAP13 AKR1B1 ALDH3A2 ANP32B ANXA5 APBB2 APOC1 AR ARHGDIB ARHGEF6 ARPC1B ASCL1 ATM AZGP1 B2M BARD1 BCHE BCL6 BLMH BMP7 BMPR1A BTN3A2 C1R CALCRL CALD1 CANX CASP2 CBL CBLB CBS CBX3 CBX5 CCND1 CD14 CD151 CD44 CD99 CDC25A CDH11 CDH2 CDKN1A CFLAR CHD4 CLCN3 CLK2 CLNS1A COG2 COL4A1 COL4A3 COL4A4 COL6A1 COMT COPB2 CP CPS1 CREBBP CSK CSRP2 CSTF2 CTDSP2 CTSO CTSS CUL4A CXCR4 CYBB DAD1 DARS1 DBN1 DDR2 DDX17 DDX3X DECR1 DENND2B DGCR2 DHX38 DPF2 DTNA DVL3 DYRK2 E2F5 EEF1A1 EEF2 EFEMP1 EGFR EIF2B1 EIF4B EMP1 EPHB1 EPRS1 ETV1 ETV6 EWSR1 F2R F2RL1 FBL FCGBP FCGRT FHL1 FLNB FN1 FPGS FUBP3 FUS FYN GAA GAB1 GAS1 GBP1 GBP2 GCDH GNA13 GNAI3 GPSM2 GSPT1 GTF2F2 GYPC HADHA HAPLN1 HCLS1 HDAC1 HEXA HIP1 HK2 HLA-DPB1 HMBS HMGN2 HNMT HYAL2 ID1 ID3 ID4 IFRD1 IGF1R IGF2R ILF3 ILK INHBB IRAK1 IRF7 ITGA6 ITGB2 ITPR2 JAG1 JAK1 JMJD1C KARS1 KDELR2 KHSRP KIAA0040 KIF11 KIF14 KIF22 KIF2C LASP1 LBR LGALS3BP LIFR LMAN1 LMNB1 LPP LRP1 LRRC17 MAML1 MAP3K14 MAPK7 MAPKAPK2 MAPKAPK3 MAPRE1 MASP1 MCM3 MCM5 MDC1 MDFI MEST MFAP3 MGAT1 MKRN3 MRE11 MTA1 MTAP MTHFD2 MTM1 MTMR3 MXI1 MYC NAB1 NAGLU NAP1L1 NASP NCBP2 NCOA6 NFATC3 NFE2L2 NFIB NFIX NFKBIA NMB NONO NRF1 NT5C2 NUP160 NUP188 NUP88 ODC1 P4HA1 P4HB PAK2 PAPOLA PAPPA PARP4 PBX3 PCBP2 PCCB PCLAF PDE3A PDGFRA PDK4 PEA15 PFN1 PHKA1 PKN2 PMP2 PMS1 POLR2G POLR2J PON2 POR POU4F1 PPFIA1 PPIF PPP1CC PPP1R10 PPP2R5A PPP4C PPP4R1 PRCP PRKAR2A PRKDC PRKX PROS1 PRR3 PSMB8 PSME1 PTK7 PTN PTPN11 PTPRZ1 PYGL RAB31 RAD51 RAD52 RAF1 RASSF2 RBBP4 RBBP6 RBM5 RBM6 RELA RFX3 RFX5 RGL2 RGS1 RHOA RIN2 RNPEP RPA1 RPL29 RPL32 RPL6 RPLP0 RPS14 RPS15A RPS19 RPS23 RPS25 RPS28 RPS5 RPS9 RYK SAFB2 SCARB1 SDCBP SEC14L1 SEC23B SELL SEMA5A SEPHS1 SERPINA3 SERPINH1 SF1 SF3A1 SFPQ SGCB SH3BP2 SHC1 SHMT2 SIAH1 SKIL SLC11A2 SLC12A4 SLC15A2 SLC2A5 SMAD1 SMAD4 SMARCC1 SMOX SMTN SNAP23 SND1 SNTB1 SNX1 SNX19 SON SOX3 SOX4 SP110 SP3 SPARC SSBP1 SSRP1 STAG1 STAT3 STK3 SYK TAF1 TAF1C TARBP2 TARS1 TCEA1 TCF12 TCF3 TCF4 TCF7L2 TDG TEAD1 TFAP2A TFCP2 TFDP1 TFPI TGFB1 TGFBR1 TIA1 TIMP3 TIMP4 TJP1 TNC TNFRSF1A TNIP1 TNPO1 TOB2 TOP1 TP53 TPR TRIB2 TRIM22 TSC2 TTLL4 TXNIP TYK2 UBE2C UBE2H USP8 VAT1 VGLL4 WNT5A WRN WWOX WWP2 ZFX ZNF135 ZNF140 ZNF24 ZNF3 ZNF32 ZNF43 ZNF76 ZNF85
Column: 41598_2017_12087_MOESM2_ESM.xls-up_and_down_regulated_genes-Unnamed_1
Caption: gained genes and 438 lost genes in the DLGG meta-analysis (Fig. 2c, Supplementary Table **S1**)  Supplementary Table S1

Genes (320): ABR ACHE ACSL1 ACTN2 ACTR1A ADARB1 ADORA1 ADSS2 AKAP12 ALDOA ANK1 ANK3 ANXA11 ANXA3 AP2S1 APBB1 APOA1 APOBEC1 APP ARHGEF12 ARL1 ATP1A1 ATP1A3 ATP2A2 ATP2B3 ATP5MC1 ATP5MC3 ATP5PB ATP6V0C ATP6V0D1 ATP6V1B2 ATP6V1E1 BABAM2 CACNA1C CACNB2 CACNB4 CALB2 CAMK2G CAMK4 CCKBR CD200 CD47 CDC27 CDH12 CDH18 CDH4 CDK5 CDK5R1 CDS1 CELSR2 CGREF1 CHGA CHN1 CLCN4 CLCN6 CLDN10 CNN1 CNTN2 COL9A2 COPS8 CORO1A COX11 COX5A COX6B1 COX6C COX7C CRABP1 CRABP2 CRHR1 CRYM CSNK1G2 CSRP1 CTBP1 CUL3 CX3CL1 CYCS CYFIP2 CYP1A1 DBP DCK DCTD DLG4 DNM1L DOC2A DPYSL2 DRD2 DSTN DUSP2 DUSP3 DYRK1A EEF1A2 EGR4 ELAVL3 ELL2 ELOC EPHA4 EPHA5 EPS15 EXTL1 EXTL2 FABP6 FBLN1 FECH FGF12 FGF13 FKBP1A FKBP8 FUT1 FUT8 GABRA1 GABRA2 GABRG2 GAD1 GAP43 GCA GET1 GLRX GNAL GNAQ GNAZ GNB1 GOT2 GPM6A GPR68 GRIN2A GRK5 GRM3 GRSF1 GUCY1A1 GUK1 HCCS HINT1 HLF HMOX2 HPCAL1 HPRT1 HRAS HYAL3 HYOU1 ICAM5 IDH3A IDS IGF1 IGFBP6 IGHMBP2 IL12RB2 INPP4A ISCU ITGA9 ITGB1BP1 ITPKA ITPR1 JAK3 KCNJ4 KIAA0232 KIAA0513 KIF5A KIFAP3 KLHDC3 LDHA LGALS8 LIPC LIPE LPIN2 MADD MAL MAN2A2 MAOB MAP1A MAP7 MAPK1 MAPK11 MAPK3 MAPK8 MAPK8IP2 MAPK9 MAPRE2 MAPRE3 MATK MBP MDH1 ME1 MECP2 MEF2C MGAT3 MGLL MLF2 MMD MOBP MPL NAB2 NAPA NAPG NDRG1 NEDD8 NEFL NELL1 NEUROD2 NNT NPTX2 NR2F2 NR2F6 NRG1 OAT OAZ1 OCRL OSTF1 OXCT1 PCSK2 PCYT2 PDE2A PDE4A PDHA1 PDK2 PGAM1 PIP5K1B PITPNA PKIA PKP2 PLCL1 PLD3 POLR2K PPM1A PPP1R2 PPP1R7 PPP2CA PPP2R2B PPP2R5E PPP3CB PRDM2 PREP PRKAA2 PRKACA PRKCD PRKCQ PRKCZ PRKG1 PRNP PSEN2 PSMD1 PSMD12 PTDSS1 PTGER3 PTHLH PTK2B PTPN3 PTPRD PTPRM PTPRN2 PTPRO QPCT RAB11A RAB3A RAB40B RABGGTA RAPGEF5 RASA1 RBP4 RELN RGS4 RGS7 RIMS3 RIN1 RNASE1 RPS6KA2 RPS6KA3 RRAD SCAMP1 SCRN1 SEC23A SELENBP1 SERPINI1 SH3GL2 SLC25A11 SLC2A3 SLC30A3 SLC9A6 SMARCA2 SNCA SNTA1 SPA17 SPINT2 SPTB SPTBN1 SRD5A1 SRP19 SRPK2 STAT4 STMN2 STX1A STXBP1 SULT2B1 SUMO3 SYP TAC1 TBR1 TCEA2 TCEAL1 THY1 TIAM1 TLK1 TNNT1 TPD52 TPD52L1 TUSC3 TYRP1 UBE2B UBE2D2 UBE3A USP11 VAMP1 VDAC1 VGLL1 VPS41 VRK1 WASF1 WNT2 XK YARS1 YWHAB
Column: 41598_2017_12087_MOESM2_ESM.xls-up_and_down_regulated_genes-Unnamed_6
Caption: gained genes and 438 lost genes in the DLGG meta-analysis (Fig. 2c, Supplementary Table **S1**)  Supplementary Table S1

Genes (10): APP CREBBP CUL3 EGFR FN1 HDAC1 MYC NEDD8 PCLAF TP53
Column: 41598_2017_12087_MOESM2_ESM.xls-hub_genes-Unnamed_1
Caption: gained genes and 438 lost genes in the DLGG meta-analysis (Fig. 2c, Supplementary Table **S1**)  Supplementary Table S1

Genes (235): ABRAXAS2 ACBD3 ACSM2B ADA2 ADO ADORA3 ADPRH AKAP13 ALDH4A1 ALOX5 ALOX5AP AOAH AR ARHGAP27 ARHGAP4 ARHGAP6 ARL11 ARMCX1 ARPC1B ASAP3 ATCAY ATRX B4GALT1 BEX1 BLTP3A BRMS1L BTN2A1 C16orf54 C1orf162 CAND1 CARD11 CCNG2 CCNH CD300A CD37 CD53 CD86 CHGB CHMP5 CLVS1 COX11 CRTAC1 CSF1 CSF2RA CSF3R CTBS CYSLTR1 CYTH4 DAGLA DDR2 DENR DNAJC18 DOCK2 DOCK7 DOK3 DRG2 DSE EBI3 EPB41 EVI2B EXOC6B F2RL1 FHL3 FHOD1 FLYWCH2 FOXG1 FYB1 GBGT1 GCNT2 GDAP2 GK5 GMFG GNA15 GNG4 GPSM3 GPX5 GPX7 GRIN3A GTF2B GUCY1A1 HABP2 HAS2 HAVCR2 HCK HCLS1 HDAC1 HECTD3 HIPK1 HK3 HMOX1 HP1BP3 HS3ST1 HSD17B12 HSPA13 IER3 IL12RB1 INMT INPP5D INTS2 IRF8 ITGAL ITGAM ITGB2 ITM2B KBTBD6 KBTBD7 KDM4A KIAA1586 KIAA2013 LAIR1 LCE1E LCP1 LEMD3 LHFPL2 LPCAT2 LRRC15 LRRTM4 LYL1 LYN LYRM7 MACF1 MAML3 MAP4K1 MIIP MISO1 MKNK1 MTOR MYO1F NADK NAP1L1 NCAN NCKAP1L NEXN NFATC1 NFU1 NFYB NLRC5 NOL9 ODR4 OLFML2B OMP P2RY13 P2RY6 PANK1 PARVG PGRMC1 PHACTR4 PHF13 PKIA PLOD1 PPP1R8 PRAM1 PRKCD PRSS33 PSMD14 PTGS1 PTPN14 PTPRC PUM2 PYCARD RAB21 RAPGEF1 RASSF2 RBM47 REST RGS19 RHBDF2 RIPPLY2 RNASE6 RNASET2 RNF103 RNF149 RPRD1B RSRC2 SEC62 SELPLG SERPINA1 SEZ6L SFN SH3TC1 SHROOM2 SIRPB2 SKI SLA SLAIN1 SLAMF9 SLC11A1 SLC22A14 SLC2A10 SLC30A7 SLC35A5 SLC35F1 SLC38A1 SLC39A7 SLC4A1AP SLC66A1 SLC7A14 SLIT1 SNX20 ST3GAL5 STAT5A STK40 STX7 STXBP2 SYK SYMPK TCIRG1 THAP10 TMED2 TMED9 TMEM181 TMEM97 TNFRSF1B TNFRSF8 TNFSF8 TRAF3IP3 TRAPPC3 TRIM23 TRPC1 TXLNA UBR3 UBXN11 USH1G VAV1 VBP1 VCAM1 VPS37A WAS WASF2 YAP1 ZC3H7B ZCRB1 ZDHHC18 ZNF792 ZNF830
Column: 41598_2017_12087_MOESM3_ESM.xls-Gain_and_Loss_genes-Gain_and_Loss_genes_in_A_vs_OD
Caption: genes in the meta-analysis of the A vs. OD samples (Fig. 2d, Supplementary Table **S2**)  Supplementary Table S2

Genes (232): ABCB10 ABCC8 ACP2 ACTL9 ADAM28 ADAMTS15 ADAMTSL3 ADCY7 ADPRS ADRB3 AHDC1 AKR7A3 AKT2 ALK AQP3 ARHGAP25 ARHGDIB ATAD3A ATAD3B ATP2C1 BAG5 BLTP3B BLVRB BOLA1 C10orf95 C15orf40 C5AR1 CA1 CACNG2 CASZ1 CCDC43 CCN1 CD69 CD7 CDC50A CDCP1 CES1 CETN3 CHODL CHORDC1 CHRND CIB4 CLASP2 CLDN6 CMC1 COL11A1 COL6A3 COQ8B CORO1A CPT2 CS CTSH DDOST DENND3 DEPDC5 DET1 DFFA DGUOK DIS3 DSC2 DUT DYNC1LI1 EIF3M ELOVL3 EMB ERCC2 ERP27 ETV5 EXOC8 FADD FAH FAM168A FBLIM1 FBP1 FCGRT FITM1 FNBP1L FOXB1 FOXD1 G2E3 GAPT GCGR GGA2 GMEB1 GPATCH3 GPD1L GPR158 GPR183 GPX2 GRIN3B GRPEL2 GTF2F1 GYPC HMGCL HNRNPAB HOXA11 HPGDS HSPB6 IGBP1 IGSF6 IL18 IRF5 ITGAX ITPRIPL2 JDP2 KDELR1 KDELR3 KIF1B KLK14 LATS2 LBP LEPROTL1 LGALS9 LILRB1 LPAR5 LPXN LRRC3 LZIC LZTR1 MAGEH1 MAP7D3 MARS2 MEF2A MFNG MGA MIA3 MIER1 MMD2 MOV10 MRPL18 MS4A5 MTF1 MUC12 MYO7A NCF4 NDUFAF1 NDUFB4 NFATC2 NKD2 NOX1 NSG2 NSUN4 NUDT19 OR1A1 PHAX PHIP PIK3C2G PIK3CA PIK3CD PKN2 PLAAT4 PLAUR PLCL2 PNKP POU4F1 PPM1E PPP1R14C PPP2CA PRR3 PTCD2 PTGES3 RAB38 RAB3IP RAI2 RASAL3 RASGRP4 RCC1 RCN3 RDH11 REEP4 RET RGS18 RIPK4 RPE65 RTL9 RUNX2 SAMD4B SCAMP1 SERP2 SERPINB1 SF3A3 SFXN1 SH2D2A SHC3 SIGLEC5 SIX5 SKAP1 SLC2A13 SLC6A1 SNAPC3 STAB1 SYDE1 TAS1R1 TCEAL4 TDRD1 TGFB1 THRAP3 THUMPD1 TIMM10 TLR1 TLR2 TLR7 TLR8 TMCO4 TMEM190 TMEM39B TMEM86B TNFRSF10D TRIM38 TRIM66 TSGA10IP TSLIG2 TSPO TTC4 UBASH3B UBE2E2 USP25 VASP VPS4B VSIG4 ZDHHC22 ZFP37 ZNF117 ZNF195 ZNF428 ZNF45 ZNF514 ZNF518B ZNF581 ZNF618 ZNF622 ZNF675
Column: 41598_2017_12087_MOESM3_ESM.xls-Gain_and_Loss_genes-Unnamed_1
Caption: genes in the meta-analysis of the A vs. OD samples (Fig. 2d, Supplementary Table **S2**)  Supplementary Table S2

Genes (229): ABCA3 ADAM15 ADRB2 ALDH3B1 ALOX12 ALX3 AMBN ANKRD13D ARL4A ARMC8 ARTN ATF5 ATOH8 ATP4B BCKDHB BLNK BLZF1 BRD4 C12orf43 C17orf58 C2 C5orf46 CACYBP CAMLG CAP1 CASP1 CBLN3 CBR4 CCNL2 CD109 CD58 CD8B CD96 CFDP1 CHCHD4 CHST2 CILP2 CINP CLDN18 CLDN3 CNOT8 COX5A COXFA4L3 CPNE5 CROCC CTR9 CTTNBP2NL CUBN CXCL16 CYTIP DENND2D DNAJC16 DNAJC24 DNER DPEP3 DSTN EBPL ENOPH1 ENTPD1 ERF FAHD1 FAM117A FAM76A FBXO10 FCER1G FERMT3 FES FGF17 FGL2 FLT3LG FMNL1 FUT6 GALE GANAB GBF1 GCH1 GDI1 GGPS1 GIMAP4 GLOD4 GLUL GNMT GPR12 GPR160 GPR17 GPR19 GPR25 GPRC5D GTF2H4 H6PD HBS1L HEXIM2 HFE HNF4A HOXB1 HSF2BP HSPBAP1 HYI IFTAP IL17RA IRAK3 ISCA1 ITPKC JUN KANK2 KCNE2 KCNIP2 KCNJ10 KDM3B KIAA0408 KRT18 KRT7 KRTAP4-5 LILRB2 LILRB3 LILRB4 LIMK2 LMX1B LTC4S LY75 MAD2L2 MC2R MIB2 MKRN2 MPEG1 MPV17L MRPL23 MRPL44 MRPS27 MRPS7 MRTO4 NDUFB5 NFKBIB NLRC4 NOD1 NOG NR0B2 NSDHL NUCB2 PAEP PCDHB1 PCDHB11 PCGF2 PEX3 PGD PLAC8 PLEK PODN PRLH PRPF3 PRSS22 PSTK RAB11FIP1 RAB3GAP2 RAET1E RAPGEF6 RCSD1 RDH8 RHBDL3 RMND1 S100A11 S100A4 SAMSN1 SCFD1 SCML1 SENP6 SEZ6L2 SH3GLB1 SH3YL1 SLC15A3 SLC24A3 SLC25A46 SLC28A1 SLC29A3 SLC2A9 SLC6A6 SLC7A7 SLC9A2 SLFNL1 SNX7 SP140 SPI1 SPIN3 SPRED1 SPTLC1 SRM SRP54 SRP9 STING1 SUCNR1 SULF1 SUSD3 SYT6 SYTL1 TADA1 TAL1 TDRD3 TM9SF3 TMEM179 TNFRSF10A TOE1 TP53I13 TREML1 TRIP4 TSN TSPAN31 TSSK1B TTC13 TTLL1 TXNL4A TYMP UBE2Q2 UBL4B UBN1 UBR4 UCMA VAMP4 VAMP8 WASF3 WDR77 XIRP1 ZFP1 ZNF254 ZNF319 ZNF362 ZNF639 ZNF691 ZNF75D ZNF85
Column: 41598_2017_12087_MOESM3_ESM.xls-Gain_and_Loss_genes-Unnamed_2
Caption: genes in the meta-analysis of the A vs. OD samples (Fig. 2d, Supplementary Table **S2**)  Supplementary Table S2

Genes (229): ABTB2 ACSL3 ACTL6B AGRP AKR7A2 AMPD2 ARMC1 ART1 ASF1A ATAD1 ATE1 ATG12 ATMIN ATP2A3 ATXN7L2 BIRC6 BRCA2 BTN2A2 C1QA CAB39 CAPG CAPZA1 CARHSP1 CCDC13 CCDC82 CCL13 CCNT2 CD14 CD244 CD300LB CD72 CD74 CDH7 CFD CGRRF1 CHL1 CLCF1 CLDN9 CLEC2B COL4A6 COL8A2 CPB2 CPXM2 CREB3L4 CRYBG2 CST7 CYB5B DAB2 DCTD DHPS DHX40 DNAI4 DNM1L E2F2 EIF4G3 ELK3 ELOA EME2 ERLEC1 ETFRF1 ETV6 FAM13C FANCB FBXL17 FCGR2A FGF22 FGR FLNA FMO2 FUNDC2 G6PC2 GABRB3 GAPDHS GBA3 GFRA1 GOLGA7 GPR20 GPRC5A GSTA1 GYPB HAAO HBM HHEX HIGD2A HNRNPD HOXC5 HPSE2 HRK HSD17B2 ICAM3 ID3 IGFBPL1 IL6R INSRR IRAK2 IRF3 ITGA11 ITK KCNJ11 KCNK6 KCNQ1 KHSRP LHX1 LIG4 LILRA2 LILRA5 LRRC42 LRRC4C LY96 MAF MAGEA6 MAGEL2 MAGI3 MAN1C1 MAP4K3 MED7 MMRN1 MNDA MRPL30 MUC16 MUL1 MUTYH NAP1L4 NFATC4 NFKBIZ NMI NUBPL NUDT12 NYNRIN OPRD1 OR1G1 OR6A2 OVGP1 PAM PARP14 PDHA2 PIK3R6 PILRA PPP1R3D PRM2 PSG1 R3HDM2 RAB14 RAB1A RAB5A RAB9B RAD54B RFXAP RGS16 RIOX2 RIT2 RNASE3 RPL22L1 RRM2B RRS1 RTL6 RXRB SCG2 SEC14L2 SELENON SELP SERPINE1 SERPINF2 SH3BGRL3 SIGLEC7 SIK2 SLC35A1 SLC44A5 SLC46A1 SLITRK1 SLURP1 SPATA7 SPEM2 SPMIP3 STAC3 STK4 STRAP STYX SUPV3L1 SUSD4 SYAP1 TAF1D TAS2R4 TBC1D10B TERF1 TFAM TFEC TGFBR2 THBS1 TMEM158 TMEM167B TMEM192 TMEM214 TMEM222 TMPRSS2 TNFRSF18 TOGARAM1 TREM2 TRIB1 TRNT1 TSPAN9 TSSK4 TULP1 TYW3 UBE2N UCP2 UNC93B1 UPB1 USP38 VAPA VEZT VIM VN1R2 VNN2 VTA1 XPO6 XYLT1 ZBTB40 ZFYVE9 ZMYM1 ZNF138 ZNF296 ZNF345 ZNF416 ZNF43 ZNF496 ZNF587 ZNF681 ZNF703
Column: 41598_2017_12087_MOESM3_ESM.xls-Gain_and_Loss_genes-Unnamed_3
Caption: genes in the meta-analysis of the A vs. OD samples (Fig. 2d, Supplementary Table **S2**)  Supplementary Table S2

Genes (234): A2M ACAT2 ACBD6 ACTRT2 ACY3 ADAMDEC1 AHNAK AP1AR AQP11 ARHGEF10 ARMCX3 ARRB1 ARSA ARV1 ATP8B4 B3GNT5 BAALC BAG4 BANF2 BAX BAZ2A BCCIP BEX4 BOD1 C10orf88 C19orf33 C3orf38 CAMK2N2 CASKIN2 CCDC102A CCDC112 CCDC198 CD300LF CDADC1 CDC20 CEACAM4 CEBPA CEBPB CIROZ CIRSR CLDN17 CLDN8 CLDND2 CLEC10A COL27A1 COL6A2 CORIN CR1 CSF2RB CSPG5 CST1 CTSC CTSS CUL4B CX3CR1 CXCR5 DCK DCX DMAP1 DMD DMXL1 DYDC1 EHD2 ELOVL6 EMP1 EXOG FAM78A FCER1A FCRL3 FGF21 FLII FOXH1 FOXRED2 FOXS1 FPR3 FTL FUT4 FYCO1 GAL3ST1 GCSH GHRL GLI3 GLRX3 GLRX5 GPBAR1 GPD2 GPR150 GPRASP3 GSN HERC1 HKDC1 HLA-E HNRNPA1 HOXD10 HTN3 ICMT IK IL11RA IL3RA IMP3 IRF6 KCNH8 KCNK13 KDM6A KIF16B KIT KLF11 KLF14 KLF6 KLHL17 KLK15 KRTAP4-8 LAMA4 LCE1B LCE3D LHFPL1 LRRTM2 MAGEF1 MAGI2 MANSC1 MARK4 MGAT4A MOGAT3 MRPL37 MRPL50 MRS2 MSN MSR1 MUSK MYH7 MYOC NCF2 NCKAP1 NDFIP2 NDUFA12 NEK6 NGDN NKX2-2 NMNAT1 NOTCH2 NOTCH3 NOX5 NR1I3 NSA2 OLFML2A OR1F1 OR51E1 OTULINL P2RY10 PARS2 PCOLCE PFKM PHC2 PIK3CG PLAU PLS1 PPM1B PPP1R11 PPP1R7 PRDM5 PRKAG1 PRKAR1A PRPF19 PSME3 PTPRF RAP1A RASGEF1B REN RER1 RGMB RGS7 RHOC RNF135 RSL24D1 S100A2 SCN3B SCN4A SIGLEC8 SLC16A5 SLC8A3 SMARCA5 SMARCC2 SNX9 SRRM2 ST8SIA4 STX11 SYNGR2 TAF7 TAS1R2 TASL TBX18 TENT5C TLE1 TM4SF4 TM6SF1 TMEM121 TMEM121B TMEM132B TMEM156 TMEM38B TMEM68 TMEM71 TMF1 TMTC2 TNFRSF25 TNIP1 TPSAB1 TRIM50 TRIM72 TRIM9 UCHL5 UCP3 UFM1 UPP1 VGLL2 VNN1 VPS72 VXN WBP2 WDR26 WNT10A WNT5A WWTR1 XPOT ZC3H12D ZFP36 ZMIZ2 ZNF10 ZNF331 ZNF418 ZNF510 ZNF574 ZNF711 ZNRF4
Column: 41598_2017_12087_MOESM3_ESM.xls-Gain_and_Loss_genes-Unnamed_4
Caption: genes in the meta-analysis of the A vs. OD samples (Fig. 2d, Supplementary Table **S2**)  Supplementary Table S2

Paper: PMC5603565 (part 1 of 2)
